Paper: PMC7850955
Gene lists read by software from the paper's tables and supplementary files (Rummagene). Names were converted to human gene symbols, whatever the organism studied; row order is not kept.

Column: 13762_2020_Article_3095.nxml--Sample_code
Caption: ICU ward. The results of sample analysis are given in Tables 3, 4 and **5**  The results of analysis for samples from health care personnel breathing zoneBEG3G4G5G6L1L2
Genes (5): BAG6, C6orf47, CLIC1, CYRIB, GPANK1
